Source: Rummagene, which extracts columns of genes from supplementary tables. Genes are given as human symbols even where the study used another organism, and not in the table's order.

Genes (14): SLC9A1, TBP, SLC9A6, SLC9A8, SCNN1G, SLC9A7, SLC9A4, SCNN1A, SLC9A2, YWHAZ, SLC9A3, CFTR, SCNN1B, GAPDH
Column: v1.xml-Table_1-Gene_name

Paper: PMC8477379
